Paper: PMC2577924 (part 1 of 2)
Gene lists read by software from the paper's tables and supplementary files (Rummagene). Names were converted to human gene symbols, whatever the organism studied; row order is not kept.

Column: pgen.1000275.s002.xls-Table_S2-Symbol
Caption: previously described ([24],[27] and Text S1). Expression of 1,316 genes was regulated by AML1/ETO (**Table S2**)  Genes regulated by AML1/ETO in U937-AE cells.(0.23 MB XLS)  Click here for additional data file
Genes (1058): PTGER4 KLHL24 ZYG11B DENND5A ARPP19 NRG4 SLC16A3 ANKRD37 COX8C GTPBP4 MILR1 TP53 ZNF260 IL6R PTPRC FAM8A1 SESN2 RREB1 CFD XBP1 SUPT4H1 RIF1 CHST10 PRKD3 MANEA ZBTB33 LYZ RETREG2 SHROOM3 ECE2 AHNAK STAR FOXD1 RFK PLSCR1 MARCKS MYADM GFPT1 PTPRR NFIL3 MED28 GPAT3 UBASH3B CYCS ELOC HACD3 ANKRD40 CBX4 OSCAR DLAT E2F2 PRMT2IP ZNF397 NUDT7 OXSR1 TSPAN32 KCNAB2 AP1AR DICER1 ITGB1 ENY2 SSX2IP ZNF503 WDR44 JPT2 RRP15 TMC8 SNAPC1 ADRB1 L3MBTL3 HYCC1 PARVG SPATA13 TESC MTMR2 RXRA DENND11 UTP14A IMPACT SOCS1 CUL5 JPT1 RASSF4 CRY1 DEDD2 TMEM64 CD109 BEX1 GAB2 IL7R OGT TMEM65 DERL1 MTMR12 ZNRF1 NMB NAMPT TCF7L2 GINS4 CST7 TAP1 UBE2J1 B3GNT5 PTPRJ EEA1 FAM174A OLIG1 PRPS2 DCUN1D5 LPCAT2 EFHD2 HOXC6 PPP2R2B ZFAND5 PRNP LRATD2 ARHGAP1 ARHGAP30 LIPC ZDHHC21 MS4A7 PPP2CB MYO5C ZNF24 SLC25A30 RPS19 PWWP2B FGR PSMB4 FYB1 RGS14 TRIM36 PLXNC1 CDKN1B KDSR ABHD14B ZFP36L2 EMILIN2 FCGR2B JUN PDGFA ANKRD35 TMEM263 SS18L1 ATP2A2 TNFSF14 SOX4 TDG OAS2 IQGAP2 CAMKK2 INHBC RNASET2 S100P SLC26A7 ATP5F1A TSPAN14 SLC2A5 SLC2A13 FMNL1 GPT2 KCNE3 KSR1 C5orf15 PLIN2 TBC1D9 ARHGEF12 VMP1 PSMG1 MBNL1 OSBPL1A SLC25A37 ITGAV STRIP2 JADE1 CXCL11 AZU1 RARA CYSLTR1 PIK3AP1 SLC15A4 GPR84 BTBD10 TIPARP ENTPD4 AP1S2 PEPD RNLS PMAIP1 BBS2 ELF4 ZNF211 PLEK AP2A2 SEMA4A CES1 MAD2L1BP SUN1 CNOT9 SYTL2 MYO9B PLAAT4 RNF141 UBE2Q2 PBK PPAT DPYD PAM OPTN MPG KATNB1 BCOR GGT1 NRGN PLP2 JMJD1C DGKE SH3BP1 FRMD4B SSBP2 GRK5 AKR1C2 RPL23A PLA2G12A MSRB3 CPEB4 WSB2 VEZT TMED8 SYTL3 MEX3B IKZF1 PPP3CC PPTC7 GALNT1 TNPO2 UBC BCL3 GNAQ SAXO6 CCND1 PAG1 CPNE3 ATP11B COX5B GCH1 LONRF1 LBH PTS DDX54 H6PD CDR2 TGFBR1 ZC3H13 SKAP2 IFIT3 FHL1 ARRB2 AKAP1 CXCR4 ATXN1 ZNF280C GUCA1B RUNX3 CLU MYO10 SLC35F2 SMAD2 VAV3 LEPROTL1 FLOT2 LMTK2 HOXA5 PKM ADAMTS10 CCL3 CEBPG ITM2B MYO6 HAUS1 TOP1 C16orf54 E2F6 TES DZIP1 PPP2R1B TBC1D4 FAM168A DAPK1 CSK MLX SAR1B CDKN1A TNFRSF1B LYST SLC2A4RG MYO1F CTNNBIP1 UBALD2 ATP13A2 F12 GRK6 CLEC2D SLC2A3 MAN2B1 IL12A STXBP2 ABHD13 TXN MYCBP2 ULBP2 PGAP1 CBL AASDH RUNX1T1 LAIR1 DDIT4 ARHGAP8 CLIP1 ARHGEF18 PARP9 CCPG1 PIM1 NEXN CES2 CDC23 JAZF1 SH3BP2 ELAC1 POLI RAB24 C1orf162 SKIL PRMT2 SLC30A1 ARCN1 TIMP2 JAG1 ABLIM1 SRD5A1 GRB10 TALDO1 PIR MICALL1 PLEC SAMSN1 RRN3 ROCK1 MKKS PCK2 MACF1 PRKCD RNASE2 PRPF3 CARHSP1 HOMER3 LY96 EPG5 PRRC2C SATB1 SLC1A3 SIRPA GLIPR2 CADM1 VANGL1 GPD1L KYNU CRYBG3 CABIN1 TYRO3 IL18R1 LGALS3 SLC29A3 TTC7A EVL APOL4 RGS18 CHD1 GAS1 TPST2 HRAS CCNB1 SLC39A10 APOBR FAM76B IFT57 ST3GAL6 LY86 NUCB2 E2F7 NR2F2 EPHB6 GADD45A TSHZ1 ARL5B TCEAL8 GPR137B NDFIP2 IGFBP2 MAD1L1 IL1RAP CST3 AKNA ATP23 CARD19 NABP1 LDLRAD4 TIAM1 GKAP1 PLAC8 CCNJ HOXC10 ACSL1 CCNA1 RPS27L COL4A2 SLC43A3 SIRPB2 GNG12 ITGB2 ITGA7 SLC26A9 SH2D3C RAB37 LYL1 KCNN2 FAM20B PPP1R18 RAB11FIP5 RNF125 GNE RNASE3 JDP2 CRIP1 TNFSF13 WDR33 LAT2 MTMR1 ZFAND2A ROR1 HBEGF TPM1 NDRG1 MNDA CHUK STEEP1 AKR1C1 CALR SLCO3A1 BCR ZNF318 PPP2R2A ATP2A3 TRMT1L LPIN2 ADRB2 SLC22A4 CBFA2T3 ADGRA2 FRMD6 PXK BCL2 SMCO4 PCGF6 E2F5 RB1 IGF2BP2 TYRP1 FOSL2 PLCB2 SNRPE HSPA4L MPP7 GPR18 PJA2 RUNX1 HSPA13 RASGRP2 HMGA1 NQO1 COL5A1 SNRPN EIF5A2 SMARCD3 RAB18 LITAF ARPC5L CSRP3 RAPGEF1 SYTL1 RASSF5 PHLDA2 CACNA2D4 SH3BP5 ESYT2 PPP1R15A POMP IFI16 SEMA4C TPP1 FRY NCOR2 SPANXA1 TLNRD1 LNPK LTB4R EHD1 CREBZF NDUFA2 RAB20 KLF10 LGALS12 TCF4 APOBEC3G AMPD3 CILK1 OTUD6B AKR1C3 GAA RASSF2 MOXD1 MYBL1 LPGAT1 AMACR CSF3R KBTBD11 ZNHIT6 ARHGAP4 GALNT3 NFKBIA RIPOR1 PIK3R5 CPD TNFAIP3 DUSP3 NUCKS1 LHX2 TPM4 SLC17A5 PPP3R1 MXD1 CDK6 ANKDD1A GRINA TMTC4 BRIX1 RPUSD3 MAP7D1 IFI44 HSH2D ZFR AHR WDFY4 NUDCD1 RAB32 SYNC TRAM2 KAT6B MBP ZBTB44 ALCAM DUSP2 HNMT FBXO11 GALNT6 DLX6 ST3GAL1 APLP2 FLNB RASA2 AMOTL1 SETD7 HOXA10 REPIN1 COMMD7 MOB3A PREX1 HAUS8 RESF1 SNTB1 ARL4A DEPTOR IL13RA1 YOD1 DDX10 INPP5A NUP35 ESRP2 EIF4E SMC5 NHERF1 MYH10 CUL4B PSTPIP1 FBXW11 ALDH1L2 ELAVL1 TNFRSF1A PRL HAUS4 FAM43A NFATC3 FES SLA TENT5A FAR2 WDR43 ADAP1 DNAJC3 SYNJ2 FCGRT USP20 SNTB2 VAV1 ARHGEF10 SRSF1 ALG13 RGS12 LY6E SLC39A11 GPI RAB8B PDE4DIP LAPTM5 RASSF8 ASS1 DOP1B RCBTB2 CD59 POLR1G IL17RA TLR3 TSPAN2 KANK2 AASDHPPT CASP3 DDX23 CLTCL1 ARG2 ANXA1 IFI44L IRF8 BRMS1L MFSD1 ARID5A ARHGAP31 STK10 HOXA11 SPOP CCR1 MSANTD4 MAFG TCIRG1 CASP7 RPS6KA1 CYP51A1 CAPRIN1 DUSP10 MYO1G NEK6 AGPAT5 MVB12B F2R BRWD1 VOPP1 IMPA2 RNF166 PPFIA1 SNX18 ATP8B4 ZNF236 PLEKHB2 CDKN2B NHSL1 MEPCE LRPAP1 RTN1 CLN6 NFE2 HOXA2 DESI2 SIPA1L1 MED12L NLRP3 MAP3K5 SLC27A3 TPM3 AMMECR1 CDC14A MCEMP1 TSPAN16 CASD1 GSE1 CD302 KRT9 CIDEB XYLT1 IGF2BP3 PLCG2 ACAP1 MTF2 ALG9 CAPG ABTB3 PSD4 MGAT4A GCLM TRAPPC2L RPS6 SLC50A1 DAPP1 CD63 PGM3 CYLD TAP2 DGKZ MRTO4 TM2D1 TMED4 EML4 GHDC TNFSF4 CCNE2 ATP6V0E1 QPRT SPTSSA MPO CXCL2 VSIR AGRN RHOF ANKRD44 SYNCRIP JUP DYNC1I1 UBE2B TMTC3 CDC42EP3 HP1BP3 LMO2 KCTD6 YES1 ASPH TDRD7 ATP2B4 PTGR3 NCAPD3 RAB11FIP1 NTRK3 ID2 PIK3CD CYBA ADCY7 ACTN1 PI4KA CEBPA MEF2C PCGF3 FGFR2 HOXA7 H3-3A CTBP1 POGK KLHL5 ULK3 KIAA0930 GPD2 KCNAB1 EEIG2 SH3BGRL3 PPM1H AGPAT4 CXCL10 RPUSD4 KHK CD48 OAS3 FAM193A AGTRAP TRIM8 CXCL8 PRAM1 TWF1 HMOX1 ARAF ITGAM FDX1 RAC2 CTDP1 RPLP2 RAP1GDS1 SELENOT PHF20L1 USP53 ADD3 THOC2 VEGFA ELMO2 DCTN6 FAM78A CHKA CAPN2 FADS1 MINPP1 ATG4C HSPA1A GEMIN5 CCDC136 SNX20 HHEX CYC1 CAVIN2 TRPC1 PIK3R4 ABCC5 RPL14 NLRC3 PIK3CB UNC93B1 PTPRE ZCCHC2 ELANE RPL38 TBC1D10C STK17A SATB2 CAV1 PRXL2A SLCO4C1 KCTD9 OSBPL5 TRERF1 HSPA1B CYFIP2 ANXA11 FOXP1 AARS1 XAF1 RPL27A ARHGAP45 PANK3 FYN HSPE1 BCL11A OAS1 FABP6 FGD3 CD244 GGTLC1 RUBCNL SELENOP IL18RAP MGST1 PTCH1 EHBP1L1 CPVL IL10RA TNFAIP8 CD81 EEF1D COP1 HCK SEC24B SETX CHFR SIDT1 LDLRAP1 SIPA1L2 CD300C ARID5B QNG1 ASTN1 NKG7 PTGS1 SMAD7 ERBIN LST1 HOXA3 NFKBIZ BIN2 GBP1 SEMA3A LGALS3BP KLF13 CD69 GSPT2 TACC1 SBF1 SLC4A7 AKT3 XIAP PDLIM2 ACTR3B EFHB ATP10D MAK16 SPI1 CCNG2 PAPSS1 PTPN14 NFE2L3 IRS2 ZNF592 TNFAIP2 SPARC VASH1 MAP7 PRMT7 PTX3 TMT1B PTPN6 TLE4 CCDC88A CYTH4 TARS3 OAF BHLHE40 SULF1 CORO1A FUBP1 NKTR GSPT1 ABR GBE1 DENND2D COQ10B EIF5A RFLNB CYB5A HK2 LZTS1 SLC25A32 RNF24 RGS16 CFAP68 SORL1 GAS7 TPCN1 ARHGAP18 VEZF1 SUCNR1 MMRN1 R3HCC1 SLC1A4 SIPA1 SLC25A36 ARK2N RAP1GAP2 TARS1 PCGF5 TRMT11 ZC3H12C LIG4 SYNGR1 NOTCH2 HEBP1 ESF1 MFHAS1 GAS6 CTSD EBP RPL27 EPB41L3 RABGGTB TRAF3IP3 BASP1 KPNA5 GRN PCGF2 NIPAL2 IFI6 GNA15 TNS3 NFATC2 TUBB6 DPP7 PTPN12 ACOT11 OGG1 CTNNA1 ZBED3 CTSG IL32 TFDP1 TEX264 SEMA4D TMEM71 ALDH3B1 SAP30 IRF2BP2 PDXK C11orf24 TRAPPC4 FAN1 APBB1IP IPO11 IFIT1 PROCR NXF3 RASSF1 SMC4 GRK2 DTX3L ZDHHC9 AEBP2 ADGRE2 NCF2 STRN3 SPRY2 TAGAP HIC2 PRKDC SELPLG LILRB1 FZD2 IRF2 NETO2 RPS11 YRDC DNAJB9 HOXA9 RNASE6 ANKRD13D EPS8 NUP62 LRFN4 LMO4 GADD45B LMBRD1 SOAT1 SDK1 MED17 PGRMC1 SECISBP2 BCL2L11 CCDC74B HLA-E LY75 MAGED2 ANTKMT TSPAN7 KCTD12 TMEM121B CPM QTRT2 YPEL2 MMP2 SLC25A24 NAV3 FUT7 THEMIS2 ARHGAP9 TLE3 PPP3CA CDA REEP5 F8A1 LPAR6

Column: pgen.1000275.s010.xls-Table_S10-Symbol
Caption: of the 1305 genes on chromosome 19 were calculated as described in Text S1 (**Table S10**)  Expression levels of genes on chromosome 19 in U937-Mt and U937-AE cells.(0.36 MB XLS)  Click here for additional data file
Genes (1186): URI1 ZNF233 CKM ZNF580 CREB3L3 APOC1 SNAPC2 PLAUR BST2 MBD3L2 ZNF121 IGFLR1 SIGLEC5 PAK4 CGB7 TLE5 MRPL54 ZNF20 NOVA2 FBXO17 RPL18 QTRT1 DPP9 RTN2 HAUS5 ZNF101 NLRP7 TYK2 ZNF567 MARCHF2 ZNF302 MRPS12 SHANK1 FXYD3 PEX11G KLK8 CDC42EP5 ZNF283 ATG4D FFAR3 OR7C2 CLASRP ZNF333 POLD1 ZNF585B OR7G3 CYP4F22 ARHGAP45 TSEN34 NUP62 ZNF581 C3 ZNF324 UHRF1 PBX4 GTPBP3 NCAN JSRP1 CBARP MYO1F PPP1R14A PSG8 ZNF229 ARRDC2 PRKCG CTXN1 HRC ZNF536 CRB3 FOXA3 RDH13 TNFSF9 ISOC2 MYH14 SLC7A9 RETN LIG1 DDX49 RAB3A MIDN RAB11B ZNF763 OR7G1 MBD3L1 PTGIR ZNF530 PAFAH1B3 KIR2DL3 ANKLE1 UBE2S R3HDM4 STK11 COMP ZNF8 PPFIA3 TMEM259 GPR42 SLC1A6 CABP5 ICAM5 C5AR1 SLC25A42 RPL13A APBA3 IL11 CCDC8 MED25 FBXL12 MBOAT7 LILRA5 RPS9 COX6B2 USF2 CIC CEACAM19 ZNF528 MAU2 CXCL17 DDX39A CHAF1A CA11 EMP3 TIPE1 EGLN2 SIRT2 ICAM1 SH2D3A MCOLN1 KIR3DL1 ZNF350 ZSCAN18 TGFB1 BCL2L12 RSPH6A STX10 LSM14A SERTAD3 CGB8 ZFP36 SPHK2 ANO8 SUGP1 ELANE GPR4 GADD45B SIGLEC11 BCKDHA ZFP82 C19orf18 S1PR5 CALR CACNG8 DEDD2 CHMP2A ZNF444 CALM3 KLK2 GAMT ZNF625 CNOT3 MAP4K1 SPTBN4 LILRA3 PSG6 ZNF575 BTBD2 ZNF468 NR2C2AP PIAS4 PSG7 IL27RA IL12RB1 RPS16 SGTA NPHS1 PPP1R13L ZNF460 FBXO46 LRP3 KLK5 PKN1 KIR2DS4 RAB8A CASP14 ZNF568 CYP2A7 ZNF85 GEMIN7 ZNF491 ZNF256 F2RL3 HAS1 KIR3DL3 TIMM13 KCNC3 JOSD2 NKPD1 CSNK1G2 KLK7 ZNF83 SYNGR4 ZNF600 MATK FCAR ZNF565 CHST8 ZNF71 OR7D4 ZNF223 OR10H5 GALP SBSN KCNN1 ADGRE3 B3GNT8 PRX IZUMO1 ZNF14 TPM4 FUT2 INSL3 S1PR2 ZNF792 IQCN ZNF569 OR10H1 LRRC8E IZUMO2 TMEM205 CNN2 ZNF566 PHLDB3 SLC1A5 GPR32 ZNF606 PLPPR2 RFXANK ZBTB7A MAP2K7 ZNF132 PRODH2 ZNF28 ELSPBP1 TMEM59L AP1M2 DDA1 ZNF414 OLFM2 ZNF383 ATP5F1D ZNF813 GNA11 KRTDAP HIF3A CGB1 ZNF709 ZNF665 ZNF578 GADD45GIP1 RABAC1 GDF1 RNASEH2A PTPRS ZNF562 ZNF560 FGF21 ZNF235 PRRG2 SAFB EEF2 PVR DNMT1 ZNF701 ZNF544 GAPDHS VRK3 C19orf44 VN1R1 ANKRD27 SAFB2 TULP2 STRN4 CLC ASF1B YIF1B OR7E24 RAVER1 GYS1 LILRB2 ZNF626 NUMBL CD209 ZSCAN1 XAB2 ZNF708 POP4 ONECUT3 ETFB ZNF44 ZNF224 NLRP11 VN1R4 LRRC25 CYP4F8 ZNF136 SIPA1L3 AKT1S1 DLL3 CCNE1 KEAP1 RPS19 HMG20B GRIN3B ARHGEF18 ZBTB45 IFNL1 OAZ1 ZNF529 TSHZ3 MPV17L2 ARID3A SH3GL1 LYPD3 MAST3 PSG11 ILF3 TRPM4 ZNF441 LILRB5 CEACAM21 UBL5 PRDX2 GPR108 GGN HSPB6 NOP53 NAT14 ZNF616 ZNF175 IRGQ NANOS3 KIRREL2 ZNF222 IZUMO4 GNG8 ZNF526 ZNF799 PGLYRP2 ALDH16A1 LGALS4 SIRT6 NDUFA7 KLK10 SYDE1 IL4I1 NDUFA11 IFI30 QPCTL C19orf25 ICAM4 ACP4 LTBP4 CEBPA KLK15 LRG1 ZNF681 TIMM50 CACTIN CD37 ZSCAN22 PDCD5 ZNF613 ARMC6 ZNF446 OR7A17 CEACAM8 ELAVL3 WDR83 BRSK1 PPP6R1 ARHGAP35 SIGLEC7 ZNF417 WIZ CEACAM3 CYP4F2 CD320 FBN3 FZR1 ZNF564 TMEM190 SPC24 BBC3 FARSA ZNF154 NLRP2 DHPS CD22 VN1R2 MED26 FCGRT AP2S1 OR2Z1 S1PR4 NXNL1 ZNF676 ZNF583 DNASE2 KIR2DL1 MARK4 KHSRP ZNF614 KISS1R MAP1S ZNF557 HAPLN4 POLRMT TMEM38A TEX101 PDE4A YIPF2 CYP4F11 GARRE1 TMED1 ZNF416 KIR2DL4 HNRNPUL1 ZNF254 ZFP30 BRD4 MAN2B1 CIRBP AP1M1 NMRK2 AP2A1 TBXA2R IRF2BP1 FXYD1 TMEM91 NFIX NTF4 RUVBL2 AXL ZNF433 HNRNPL ZNF574 CALR3 SCN1B ZNF555 OR1I1 ATP4A ZNF552 FFAR1 SMG9 LYPD5 ZNF134 NLRP9 ZNF473 SBNO2 SIN3B DAZAP1 ZNF554 ZNF470 DPRX APOC2 TTC9B ZSCAN5A SYCN ZNF114 CD79A COQ8B IRF3 TPRX1 CYP4F12 SYCE2 ZNF329 ZNF700 GATAD2A ZNF540 RNF126 ZNF100 FTL ZNF160 GMIP ZNF99 PALM ZNF443 EPS15L1 RPS15 KCNA7 SIGLEC6 CLEC11A SYT3 COX7A1 PEPD ALKBH6 TECR PLPP2 CEACAM16 MAP2K2 PGLS EVI5L DOCK6 POLR1G LILRA6 CFD ZNF607 GRAMD1A SCAMP4 SIGLEC8 NPAS1 LSM7 IFNL2 SLC6A16 PPP1R15A HPN DMRTC2 VMAC SMIM7 RASGRP4 ZNF675 KIR3DL2 MZF1 TIMM44 ACTMAP TSPAN16 C19orf53 PLEKHA4 ZSWIM4 TMEM147 SNRPD2 RASIP1 PLD3 ZNF285 ZNF230 ZNF257 PCSK4 ADGRE2 PSG5 TLE2 CC2D1A RFX2 ZNF576 ZNF221 UQCR11 DMKN TJP3 GRIK5 RCN3 USE1 SARS2 NR2F6 CLEC4M DMPK CIMAP1D ZNF432 LENG1 ZNF440 KMT5C SIX5 TNNT1 OR7D2 GNA15 CADM4 CYP4F3 NDUFB7 LONP1 IGFL1 C19orf12 ZNF550 MEGF8 NLRP13 C19orf33 USP29 SNRNP70 CCDC9 LSM4 LHB WTIP PIP5K1C TRIM28 GP6 ZNF211 ZIM2 ZNF260 ZNF556 ZNF584 PDE4C TRAPPC6A APOC4 ZNF577 DYRK1B UBA52 FXYD5 PPP2R1A A1BG LPAR2 ZNF45 LGALS13 ZNF227 FGF22 SUGP2 P2RY11 ZNF587 ZNF480 CHERP CAMSAP3 WDR83OS GPX4 UNC13A SF3A2 ZNF284 RGS9BP SIGLEC9 POLR2E BCAM ZNF431 ICAM3 NFIC ZNF506 TMEM145 PNPLA6 LYPD4 LAIR1 KCTD15 GPI MYO9B SLC8A2 ZNF677 ZNF493 IGFL3 ACER1 SAE1 ZNF30 ZNF610 ZNF331 SELENOW SPINT2 MUC16 ETV2 ZNF490 NDUFS7 HAUS8 HIPK4 TLE6 ZFR2 CYP2S1 ZNF649 SHKBP1 CD70 ZNF563 GZMM RFX1 ZNF404 NANOS2 PPAN-P2RY11 CEACAM20 AMH LIM2 ZNF426 CIB3 ARRDC5 ZNF439 ZNF570 OR10H4 GSK3A TFPT LMNB2 FBXO27 OR1M1 ATP1A3 ZNF787 ZNF615 OR10H2 ELAVL1 AKAP8 VSTM1 CCDC106 TPGS1 ZIM3 PIN1 FCGBP ZNF471 ZC3H4 POU2F2 CEBPG NLRP5 PSG9 CAPNS1 KLF16 MRPL34 OR7C1 ZNF274 NOSIP CTU1 ABHD8 SAMD4B NDUFA13 ZNF714 APC2 OR7G2 KPTN RAD23A ZNF419 RPS11 SLC7A10 KLC3 SLC44A2 TDRD12 CYP2B6 HCN2 ZNRF4 ZNF524 MKNK2 CLDND2 DOT1L SLC5A5 XRCC1 ZNF585A DAND5 ZNF69 EIF3K PGLYRP1 HNRNPM SNRPA PLEKHG2 MPND EID2 U2AF2 LMTK3 DKKL1 CELF5 JUND NLRP8 TTYH1 ZNF761 MED29 BEST2 CD33 LRRC4B ZNF155 OR10H3 CACNA1A REEP6 HSD11B1L SLC17A7 ADAMTSL5 ZNF823 KCNJ14 CYTH2 PTGER1 PRG2 NCR1 MOB3A GMFG TNNI3 TOMM40 SULT2A1 ABCA7 ADGRL1 LGALS14 SEMA6B NFKBID DMWD RPL18A ZNF546 COPE ZNF749 DENND1C MEF2B FFAR2 PSG3 LRFN1 FUT5 BCAT2 MISP ZNF579 WDR18 THAP8 CAPS ZNF17 MEX3D SYT5 CYP2A13 ZNF181 MBD3 IGFL2 BABAM1 UQCRFS1 ZNF571 BSG PLIN4 ZNF653 ZNF558 ZNF497 TYROBP ZNF582 PTBP1 RHPN2 BAX MEIS3 ZNF461 OR7A10 ZNF527 ACP5 SULT2B1 CRX LILRB4 TSLIG3C UBA2 FPR1 ATP13A1 EXOSC5 RAB3D ADAMTS10 RRAS FOSB ZNF304 PEAK3 DUXA SSBP4 CD177 ZNF671 FEM1A ZNF177 ZNF146 SPMAP2 RPL36 EIF3G OR7A5 PEG3 LIPE PSG2 ZNF507 PSPN INSR TBC1D17 SPACA4 OR4F17 ZNF296 IFNL3 BLVRB PLIN5 B3GNT3 AP3D1 HOMER3 CGB2 CLIP3 KLF1 ZNF420 EPS8L1 LGALS7 PRKACA PGPEP1 PTPRH FPR3 PSMD8 UBXN6 KLK14 EPHX3 ZNF429 ZNF547 FUT1 NUCB1 CLEC4G ATP8B3 PLEKHF1 SLC27A1 CCL25 ZNF112 MED16 SLC25A41 ZNF548 CARM1 MIA ETHE1 COLGALT1 FSTL3 BICRA ZNF561 COX6B1 TRAPPC5 IGFL4 ALKBH7 PTOV1 GRIN2D TCF3 PRKCSH NLRP4 ELL KLK1 NIBAN3 RANBP3 PCP2 SMARCA4 FSD1 ERF SIGLEC12 RELB FKRP USHBP1 FAAP24 CPT1C ZNF234 PIK3R2 DHX34 ZNF225 CLPP GRWD1 MICOS13 PLA2G4C NUDT19 LIN37 TNFSF14 DHDH LSR TMPRSS9 GET3 ZNF835 KLK9 CEACAM5 ZNF486 CGB5 MLLT1 PPP1R12C LGI4 CDC37 ZNF43 MAST1 ZNF699 TSKS IRGC TICAM1 ANKRD24 GTF2F1 JUNB SHD MCEMP1 PLVAP OSCAR ZNF628 EML2 GNG7 KCNK6 PRAM1 APLP1 FXYD7 REXO1 NECTIN2 FBL CLPTM1 DNM2 TSSK6 ZNF135 ZNF77 CACNG7 ZNF428 LDLR PSG1 FUT6 ZNF180 NOTCH3 MRPL4 KANK3 ZNF667 SIGLEC14 HAMP MYDGF ZNF627 BCL3 NAPA AKAP8L TRMT1 ZIK1 HSPBP1 EHD2 NCLN CBLC GIPC3 TMEM86B GDF15 TBCB APOE TEAD2 NACC1 ZSCAN4 LILRB1 ZNF208 NDUFA3 U2AF1L4 SAMD1 AURKC CERS4 EPN1 KLK11 ZNF573 PRMT1 COL5A3 CEACAM6 TRIP10 ZNF551 ZNF559 LENG9 ZNF492 STAP2 DBP CILP2 VASP ZNF264 POLR2I ZNF320 PPAN ZBTB32 MADCAM1 ZNF549 ERCC1 ZNF875 ZNF418 FCER2 NKG7 PAF1 ANGPTL4 ADGRE1 DPY19L3 ZNF586 LIN7B ZNF358 ZNF611 ZNF347 RDH8 MYBPC2 KLK12 ATCAY SLC27A5 HOOK2 ACSBG2 PRPF31 DNAJB1 RAB4B SPPL2B IER2 PNKP TMC4 CYP2F1 PRKD2 LILRA2 OPA3 LAIR2 GCDH YJU2 PPP5C DAPK3 ZNF793 CDKN2D EXOC3L2 STXBP2 ANGPTL6 ZNF345 DPF1 MYADM CEACAM4 SUPT5H ATF5 SLC25A23 FAM32A SIGLEC10 KLHL26 KDELR1 CEACAM1 KLK13 CATSPERG AKT2 ZFP28 C5AR2 FPR2 ACTN4 ZNF91 ZNF543 ZNF317 WDR62 SHC2 LILRA1 KLK3 EFNA2 CATSPERD PSMC4 RPS5 NR1H2 HSH2D ZNF599 SPIB CRLF1 GPATCH1 SPRED3 THOP1 MAG RAX2 CARD8 ARHGAP33 ECH1 ERCC2 SERTAD1 UPF1 ZNF93 NRTN ZNF682 ISYNA1 FBXW9 CNN1 ZNF226 CYP2A6 GIPC1 ZNF808 VAV1 CEACAM7 ITPKC CAPN12 SYMPK KCNN4 MAP3K10 LENG8 HCST MFSD12 RLN3 RTBDN JAK3 FKBP8 KLF2 UPK1A PLEKHJ1 GIPR AZU1 ECSIT EPOR CDC34 SLC35E1 ABHD17A FAM174C CACNG6 DIRAS1 PLIN3 ZNF415 LYL1 FLT3LG HACL2 KLK6 ELOF1 MIER2 PSG4 KDM4B LILRA4 ZNF790 FUT3 DOHH RYR1 ZNF430 TNPO2 HSD17B14 KLK4 ARHGEF1 SACK1E EBI3 NFKBIB CPAMD8 CNFN TM6SF2 LILRB3 UBE2M NAPSA PRR12 FCHO1 DUS3L ZNF442 NLRP12 RGL3 SLC39A3 ZNF266 REX1BD ZNF253 LRFN3 CRTC1 SELENOV RPL28 KANK2 PRTN3 ZNF382

Column: pgen.1000275.s009.xls-Table_S9-Unnamed_2
Caption: 903 HEB peaks were identified in U937-AE cells and 1023 peaks in U937-Mt cells (**Table S9**)  Binding regions of the endogenous HEB transcription factor on chromosome 19 in U937-AE and U937-Mt cells.(0.41 MB XLS)  Click here for additional data file
Genes (647): ZBTB45 ZNF544 EPN1 BCL3 CFD RNASEH2A BBC3 PTBP1 KMT5C MYO1F CD320 ZNF628 P2RY11 MARCHF2 ZNF345 ZNF77 FEM1A PSMC4 FFAR3 ZNF569 NOSIP GATAD2A RFX1 PPP5C SYMPK ZNF155 GNA15 DUS3L GPATCH1 MOB3A NKG7 ZNF497 ZNF671 ZNF460 ZNF546 BABAM1 TYK2 ISOC2 ZNF558 ATP13A1 CARM1 PLEKHF1 DHX34 ZNF224 POLR2E NOVA2 KLHL26 TGFB1 TMEM145 CD209 HPN SUGP1 TYROBP CA11 SNRNP70 NPAS1 TRAPPC5 MIER2 FSD1 EML2 ERCC2 GTF2F1 RABAC1 ZNF446 SPMAP2 ACSBG2 STXBP2 SPPL2B RPS11 SPIB ADGRE2 FXYD5 ZC3H4 PEG3 DOT1L AKT2 ZNF581 NAPA FKBP8 NLRP7 NLRP11 CALR ZNF616 HSPBP1 TNNT1 ADGRE3 ZNF540 CEBPA ZNF180 PPP1R13L FCGBP SLC27A1 POLR1G CTU1 NECTIN2 HNRNPL SIGLEC9 ZNF585A LRP3 EMP3 TMPRSS9 LDLR USE1 SERTAD3 MARK4 CHAF1A AKAP8L GET3 TNPO2 GTPBP3 MZF1 ZNF649 FCHO1 CEACAM4 CD70 MAP4K1 SAE1 EHD2 ZNF420 MCEMP1 ZNF567 ZNF543 FBXO46 GIPR SIRT6 RCN3 MYADM PDE4A SIRT2 SLC1A5 DPF1 DNAJB1 GEMIN7 FXYD3 PEPD GP6 APBA3 PRKACA ZNF442 BLVRB ZNF550 B3GNT3 HAS1 MED29 PPP6R1 MED16 TNFSF14 IER2 MEGF8 GYS1 DAZAP1 JUNB CEACAM16 ZNF432 VAV1 ECH1 PDCD5 LTBP4 TMEM205 KLF16 KLC3 CRTC1 NFIC IGFL1 RTN2 ZNF709 FTL ZNF556 GRAMD1A COPE GNG8 ANGPTL4 CLASRP SHD ETHE1 GPI ZSWIM4 CIB3 CD37 EEF2 ZNF573 ZNF548 HACL2 ADGRL1 YIPF2 SLC39A3 SH2D3A CC2D1A ZSCAN18 POP4 ZNF554 PRKD2 FUT5 ZNF235 SEMA6B GADD45B NDUFA3 STK11 MAN2B1 NLRP8 RPL28 HNRNPM UBA2 PLAUR RDH13 ZNF136 ZNF302 ATG4D SAFB KLK1 CLEC11A EIF3G FBN3 ILF3 ZNF763 ATP8B3 IL4I1 RPS19 POLD1 GRIN2D PSG6 PNPLA6 VRK3 RAB8A WDR62 ZNF700 ZNF565 ZNF584 HSPB6 POU2F2 CARD8 TBCB QPCTL LILRB5 INSR CERS4 RYR1 FAM32A LENG9 AP1M1 TIMM13 KDM4B RNF126 ZNF222 CYP2A13 HMG20B CD22 PRAM1 ZNF585B SGTA KCNN4 ZNF549 NLRP5 DAPK3 C19orf25 NOTCH3 ZNF221 ZNF587 MYH14 PIP5K1C TNFSF9 KCNC3 RHPN2 SLC27A5 HCN2 MUC16 ZNF71 ZNF574 R3HDM4 KIRREL2 ZFP36 RRAS MRPL34 TBC1D17 MAP1S TPGS1 ATP5F1D C5AR1 CACNG8 RDH8 SIGLEC10 ZNF45 ABCA7 IRF3 ZNF175 GPX4 CLPTM1 FBXO17 CIC USP29 PGLS OSCAR LILRA3 EIF3K NR2F6 PRODH2 LYL1 CADM4 FCGRT PLVAP ISYNA1 PRKCG BST2 LIPE ZNF444 ETFB RASIP1 RPL18A ELL UPF1 CGB7 ZNF414 KLK11 ZNF557 KCNN1 TTYH1 DEDD2 GMFG CACNA1A SUGP2 RPL13A ARMC6 ZNF181 ERCC1 APLP1 ZNF260 ARID3A ITPKC ARHGEF1 ATP1A3 IL12RB1 ZNF611 FPR3 PRRG2 LAIR2 MYO9B ARHGAP35 DMWD CPAMD8 NCAN FKRP SBSN TTC9B ZNF561 CALM3 ZNF536 LILRB1 PGLYRP2 DDX39A EPS8L1 UBE2M SNAPC2 ZNF439 SPHK2 ALDH16A1 NCLN OLFM2 ZNF473 ZNRF4 TMEM86B ZNF317 TRIM28 OPA3 ZNF564 CHST8 PRKCSH ARHGAP45 ADGRE1 UBL5 EID2 PIK3R2 COQ8B SLC35E1 TIMM44 ZNF433 GNG7 PSENEN ZNF160 PLPPR2 NFKBID HOMER3 TPRX1 SF3A2 ZNF211 FBL MRPL54 ZNF416 KIR3DL1 NLRP2 IRF2BP1 USF2 PKN1 BCAT2 KRTDAP NRTN LONP1 AXL SH3GL1 RGL3 TRMT1 ZNF284 ONECUT3 BRD4 CDC37 SMIM7 PEAK3 MAG ACTN4 PPP1R12C PLIN5 ZNF329 ELAVL1 SLC17A7 ZNF471 SIGLEC12 HIF3A F2RL3 MED26 JOSD2 COL5A3 TRAPPC6A SYT3 UBXN6 RANBP3 ZNF226 ZNF121 POLRMT TSPAN16 HSH2D FSTL3 GSK3A DNM2 HCST GAPDHS SUPT5H PGLYRP1 ETV2 MICOS13 PTGIR ZNF530 LIG1 NUP62 MKNK2 KLF2 ZNF491 ATF5 PPAN-P2RY11 ZNF699 AKT1S1 UHRF1 YIF1B ZSCAN22 ZNF333 ZNF566 TMEM147 PIN1 DBP CYP2F1 SIN3B SHANK1 SERTAD1 LENG1 CILP2 KCTD15 ICAM4 ZNF229 ACTMAP RAB11B RPS9 GMIP LENG8 TPM4 TCF23 ZNF524 PPP1R15A MBOAT7 UQCR11 PTGER1 DOHH SLC25A23 NLRP12 UBE2S ZNF665 CCL25 SLC6A16 HRC CACNG6 VASP MRPL4 CD79A KLK6 SLC7A9 ZNF101 C19orf12 PTPRS C19orf44 UNC13A RAB4B TSHZ3 AP2S1 ZNF576 FCAR CSNK1G2 XAB2 GPR108 LSM4 JAK3 LGI4 NLRP13 ADAMTSL5 TOMM40 LYPD4 RPS5 TICAM1 LYPD5 EPS15L1 ARRDC5 LSR NDUFA13 ARRDC2 SAFB2 MAP2K2 ZNF331 PBX4 BRSK1 HNRNPUL1 RPS16 CD33 LILRB2 NACC1 ARHGEF18 PTPRH LMTK3 IL27RA AP3D1 PLD3 FCER2 ZNF559 RFX2 ZNF555 GNA11 HOOK2 ZNF552 PPP2R1A CCDC9 CNOT3 ZNF223 NFIX STRN4 TCF3 SPTBN4 FOSB CDKN2D DDA1 XRCC1 U2AF1L4 HAUS8 RPS28 ALKBH6 LIN37 S1PR4 PTOV1 ZNF547 KLK13 ZNF14 C19orf53 KHSRP DMPK DHPS IFNL1 SIPA1L3 DYRK1B IL11 ZNF266 CAPN12 PRG2 MCOLN1 TMEM59L ZNF44 C3 CRB3 SYCN ZSCAN1 DOCK6 ADAMTS10 TULP2 NDUFA11 ZNF428 NIBAN3 ZNF417 CIRBP SMARCA4 TRIP10 ZNF230 KLF1 ZNF614 MATK RAB3D SSBP4 LILRA2 SIGLEC5 ICAM5 MAST1 PPAN ZNF69 ZNF274 ZNF234 MEF2B ZNF225 GRWD1 LILRA4 MAU2 WTIP PRPF31 RTBDN TMC4 ZNF599 TMED1 LSM14A COLGALT1 FPR2 WDR83OS SLC8A2 RASGRP4 NUCB1 ZNF8 RFXANK ASF1B NOP53 PLEKHJ1 ICAM1 BCL2L12 ZNF507 FAM174C GRIK5 CEACAM6 SBNO2 CELF5 MED25 U2AF2 NUMBL RPL36 SAMD4B ZNF551 MIDN ZNF132 SNRPD2

Column: pgen.1000275.s004.xls-Table_S4-Symbol
Caption: all AML1/ETO target genes (Table S1) and the sub-groups of up-regulated and down-regulated genes (**Table S4**)  Genes that present binding of AML1/ETO and whose expression is regulated in U937 cells.(0.08 MB XLS)  Click here for additional data file
Genes (346): MS4A7 ZNF280C CD300C HLA-E HSPA1A PLEC SYTL2 GRN HOXA10 AP1S2 STK10 ZNF397 NDRG1 F8A1 HOXC6 TNFSF13 PRMT2IP SNTB2 GGT1 TDRD7 FOXP1 BBS2 TPM3 SEMA3A SLC1A4 SETX SLC25A45 AMACR RAC2 PTPN6 GAS6 CYC1 TMEM71 NABP1 TIPARP RAP1GAP2 RNF166 CORO1A ZBED3 ANKRD40 CEBPG TTC7A ANKRD13D STK26 IL32 CUL5 ASS1 PLEK RUNX3 CRY1 MPO ZBTB33 SH3BGRL3 ATG4C FABP6 CRYBG3 ARHGAP9 SLC16A3 FUT7 GNG12 PLP2 CPEB4 TRAF3IP3 RPS6KA1 HSPA4L INPP5A CYTH4 PSMG1 ANKRD35 NUDCD1 ITGAM CACNA2D4 ACSL1 LGALS12 CARD19 MKKS TSPAN32 GSE1 PTPRE ADGRE2 FDX1 NTRK3 ADD3 CES2 ANTKMT IRS2 LAPTM5 CBFA2T3 NUP62 RIPOR1 NKTR ABLIM1 CYFIP2 IFT57 ERBIN NOTCH2 DPYD FAM76B IL12A PDLIM2 GNAQ VEGFA SATB1 PRNP PIM1 ATP8B4 IRF2BP2 CYP51A1 RAP1GDS1 EPS8 SUPT4H1 RNF24 RUNX1 VOPP1 C1orf162 LY86 LAIR1 S100P MOB3A ARHGAP45 ADRB2 OAF ARHGAP30 HBEGF SNRPN MBP ESYT2 VAV1 CCNE2 MILR1 UBASH3B SYNC SAXO6 STRN3 CALR NFE2 LONRF1 MEX3B LMO2 SPRY2 HOXA5 BRWD1 ID2 NLRC3 TYRO3 ATP2B4 FGR SPARC MCEMP1 ALCAM PGM3 CAV1 BCR JUN RCBTB2 RASGRP2 WDFY4 RGS14 ATP11B FAM8A1 R3HCC1 TNFSF14 GPR84 PSD4 ELMO2 ECE2 ARHGAP4 ALDH3B1 LGALS3 TNFAIP2 TLE3 RASSF1 CD59 RHOF RNF141 TAGAP IQGAP2 GAB2 PTX3 IFIT1 NDFIP2 RNASET2 EIF4E SELPLG ATP10D CTSG AHNAK FZD2 DENND2D HMGA1 PROCR PLAAT4 FYN NFATC3 MYO1G AARS1 KCTD6 LYL1 PTCH1 CDKN1A FES ATP23 GCH1 FAR2 THEMIS2 CBX4 NFATC2 CCNB1 E2F2 RASSF5 CTDP1 SEMA4C GRK2 PPP3CA POLI GPD1L TRERF1 NIPAL2 B3GNT5 UBE2B DGKE IGF2BP3 STK17A ABR SNX20 SMAD2 ELAVL1 BIN2 ADRB1 PJA2 XAF1 EHD1 MTF2 ATP2A3 BCL11A CTBP1 CD69 ITGB2 RRN3 TARS3 EIF5A2 IL6R RASSF2 SSX2IP DDX23 CLU RPS11 ARHGEF10 CBL IL10RA MAD2L1BP C16orf54 VEZF1 CDC14A CDC42EP3 TNFSF4 PRAM1 ACAP1 CDKN1B ATXN1 SYTL3 BCOR OGT LST1 KLF10 HMOX1 KLHL24 SPOP FLOT2 RAB24 HEBP1 ROCK1 APLP2 CD244 SIPA1 GFPT1 RNF125 CDK6 ZDHHC9 KPNA5 TRIM8 TEX264 ANKRD44 PARVG LRFN4 TENT5A TRAM2 RARA SLCO3A1 PTPN12 RAB11FIP1 CLN6 TARS1 RETREG2 PRRC2C PTGS1 CAPG SYNJ2 SNTB1 RPL23A ARCN1 C11orf24 HCK CST3 KANK2 GADD45B KDSR DENND5A ARID5A ARL4A PCK2 CCPG1 CST7 MAFG LDLRAD4 TES SBF1 DGKZ OAS3 SH3BP1 LY96 DDIT4 SMAD7 ZNF318 RAPGEF1 SLC50A1 GKAP1 KAT6B CXCR4 ACTN1 PIK3AP1 NDUFA2 ARRB2 PXK TMC8 FAM43A FAM78A CASP7 FMNL1 NADK2 PLAC8 CD63 TNFRSF1A GBE1 SLC39A11 DLAT

Column: pgen.1000275.s008.xls-Table_S8-Unnamed_2
Caption: 883 AML1 peaks were identified in U937-AE cells and 919 peaks in U937-Mt cells (**Table S8**)  Binding regions of the endogenous AML1 transcription factor on chromosome 19 in U937-AE cells and U937-Mt cells.(0.36 MB XLS)  Click here for additional data file
Genes (574): EPN1 USHBP1 FLT3LG SAE1 ZNF563 CIC NRTN UPF1 YIF1B CD37 CATSPERG SNRNP70 DMPK TMEM205 GRIK5 LILRB5 EGLN2 KDM4B FBXL12 TMEM145 RASGRP4 STAP2 ELAVL3 GIPC1 GPR108 UBXN6 RAB8A TNNT1 SBSN NFIC ZNF551 ZNF428 ALKBH6 ZSCAN22 ZNF835 SLC7A9 CACNA1A B3GNT3 ALDH16A1 KANK2 ZNF471 KLHL26 MLLT1 TMED1 LAIR1 KLF16 EXOSC5 CACNG7 CALR ICAM4 SMIM7 ZNF480 SH2D3A PRAM1 MED16 PIP5K1C DAPK3 F2RL3 MEGF8 BCAM MAST1 MYO1F PPP6R1 TCF23 ZNF256 ZNF432 CELF5 P2RY11 TSKS GMIP FXYD5 LGALS4 BCL3 VAV1 MED26 SAFB2 GPX4 RNASEH2A DENND1C RPL18A LENG8 CD22 MAP1S SH3GL1 ZNF181 SBNO2 TLE6 SPPL2B DPP9 ANKRD27 SPHK2 ZNF443 ARRDC2 NIBAN3 MOB3A ZNF550 LAIR2 PRKCSH CLPTM1 UNC13A DDX49 AP2A1 FTL ZNF180 GRIN2D ZNF585A ATP5F1D KCNC3 SPTBN4 RNF126 UHRF1 SYDE1 DNMT1 CD320 SUGP2 PLEKHF1 GPATCH1 FPR3 PEAK3 ZNF561 SAFB OLFM2 TFPT CCDC9 FBXO46 OAZ1 HSD17B14 ADGRE3 ZNF700 ZNF548 SNRPD2 DBP RPS9 ZNF575 ZNF667 LENG1 SHANK1 PEG3 EML2 GADD45B TNFSF14 MPV17L2 ARMC6 ZNF264 PPP2R1A ZNF628 SIGLEC9 ZNF546 MAP4K1 PRKD2 SAMD4B CARD8 NLRP5 ANKRD24 MIER2 DPF1 PLEKHG2 ZNF543 CFD IL4I1 PNKP PRPF31 DDX39A SLC35E1 ALKBH7 MAP3K10 BST2 RPS11 KIR2DL4 ZNF530 MYH14 C19orf53 ATP13A1 ATP1A3 DEDD2 TSEN34 ERCC1 TPM4 CYP2S1 SEMA6B BBC3 SLC27A1 MCOLN1 PRRG2 CATSPERD CHMP2A CEACAM4 CALM3 LMTK3 TRAPPC6A TRAPPC5 TYROBP S1PR5 ZNF577 ZNF121 RPL13A FCGRT LIG1 PEPD PPP1R15A PCSK4 JOSD2 ABCA7 SIRT2 RANBP3 NFIX CEACAM5 MFSD12 CLEC11A ATP4A NACC1 RFX1 AKAP8 OSCAR MIDN PAF1 KLF1 ISOC2 MICOS13 PIN1 CEBPG TRPM4 CSNK1G2 NOTCH3 ARHGAP45 SLC8A2 ZNF583 LHB RASIP1 ZNF225 VASP SLC39A3 MRPL54 KCNN4 PGLYRP2 GIPR ZSCAN1 HMG20B POLRMT ARHGEF1 COLGALT1 HCST ZNF230 ZNF302 AP3D1 NAPA RYR1 CYP2F1 FBXO27 ACSBG2 FBL LILRB2 ADGRL1 NDUFA13 POLD1 ZNF524 CAPNS1 TBCB CLASRP ZC3H4 ZNF665 LILRA4 B3GNT8 ZNF221 ACER1 NKG7 YIPF2 RAD23A SIPA1L3 LSR PKN1 COX6B2 SERTAD3 LSM4 ADGRE2 HNRNPM XAB2 RAB11B TNFSF9 DMKN SYMPK UBL5 ICAM1 KCTD15 RPL18 NOSIP EMP3 LRP3 NUMBL MUC16 LYL1 SSBP4 ZNF549 PSMD8 ETFB MYO9B DOCK6 IER2 C19orf25 RPS16 JUNB DMWD MAP2K2 TSHZ3 UBE2S PTOV1 THAP8 TCF3 FBXW9 SIGLEC10 HOOK2 ZNF160 TPGS1 TMEM91 AXL NOVA2 PGPEP1 ZNF415 MYADM CD33 ZNF224 FCAR DOHH SNAPC2 SLC27A5 MZF1 GP6 PPP5C XRCC1 R3HDM4 TGFB1 ETV2 GSK3A NDUFS7 CERS4 MYBPC2 SIGLEC5 LILRB1 GCDH FKRP ZNF565 LRRC25 CD79A DUS3L HNRNPL NCLN ELAVL1 RSPH6A TRMT1 INSR PALM CRTC1 ZNF587 FFAR2 HIF3A UBE2M POLR2E PRX SYNGR4 DNM2 RAB3A ZNF581 WTIP NLRP7 HOMER3 ARHGAP35 HAUS8 C5AR2 KIRREL2 ABHD17A TBXA2R LENG9 TMPRSS9 SF3A2 FBXO17 MAN2B1 EID2 MRPL34 RFXANK ZNF226 ZNF580 PPAN ZNF71 SMARCA4 KHSRP FCER2 RCN3 NFKBID NAPSA ZNF296 TRIP10 ZFP36 GNA15 ATG4D PNPLA6 KIR3DL2 ADGRE1 ACTMAP CALR3 RPL36 ONECUT3 HIPK4 AKAP8L PLAUR CYP4F3 SLC25A23 PTBP1 AKT1S1 WDR83OS ZNF576 CNN1 NLRP8 CIRBP TMEM259 SUGP1 FCHO1 ANO8 EPS15L1 DHX34 ZNF446 FAM174C PDCD5 STK11 SERTAD1 MED25 POLR1G RAB4B EVI5L COQ8B KLF2 VRK3 ZNF274 CLEC4G ELL EIF3K CARM1 RPL28 PTGIR ETHE1 GNG7 ZIK1 MED29 FBN3 ZNF701 HNRNPUL1 FOXA3 PIK3R2 MCEMP1 COX6B1 GMFG C3 GET3 OPA3 SACK1E TSPAN16 MISP LTBP4 CNOT3 MKNK2 CPAMD8 LILRA2 ZNF536 CYTH2 FOSB TECR TIMM44 RPS19 EXOC3L2 CHST8 APBA3 LSM14A ZNF552 ZNF616 ZNF574 ZBTB45 SIGLEC6 SNRPA LIN37 ZNRF4 TRIM28 FSTL3 ZNF420 COMP GTPBP3 ZNF573 ZSWIM4 ILF3 ZNF671 RAB3D GATAD2A BCL2L12 MBOAT7 SIGLEC7 SLC44A2 TOMM40 ANGPTL4 ATF5 ZNF444 POP4 NDUFA11 SELENOW ZNF649 PSMC4 RTN2 ADAMTSL5 TEAD2 ASF1B ZNF417 NLRP2 NECTIN2 SLC17A7 JAK3 CACTIN LRRC4B LDLR SLC1A5 PTGER1 PRODH2 CDKN2D POU2F2 SIGLEC12 CD70 KCNN1 ACTN4 TICAM1 LYPD4 C5AR1 RAVER1 CTU1 DPY19L3 HPN FEM1A GTF2F1 ZNF260 DNAJB1 DDA1 LRG1 ZNF331 ZNF584 ZSCAN4 ZNF875 HSH2D TIMM13 EFNA2 TNPO2 EPS8L1 TYK2 PAFAH1B3 DOT1L FARSA ERF HRC ZNF560 RFX2 NLRP12 ZNF569 APC2 ZNF132 PRMT1 RRAS IL27RA PRG2 SIN3B U2AF1L4 CYP4F8 MEIS3 ZNF266 KMT5C PHLDB3 HCN2 IGFL1 KIR3DL1 HSPBP1 ZNF566
